Paper: PMC12620403
Source: Rummagene, which extracts columns of genes from supplementary tables. Genes are given as human symbols even where the study used another organism, and not in the table's order.

Column: fimmu-16-1678907.nxml-Table_1-Target
Genes (8): CEACAM5, ERBB2, CD274, ERBB3, DDR1, MET, TACSTD2, ADAM9
